Gene lists read by software from the paper's tables and supplementary files (Rummagene). Names were converted to human gene symbols, whatever the organism studied; row order is not kept.

Genes (8): CD34 CD44 CD9 KIT NT5E PECAM1 PTPRC THY1
Column: cln-67-02-99.nxml--Surface_Markers
Caption: displayed positive staining for the mesenchymal surface markers CD90, CD73, CD44, CD9, and HLA-ABC (**Table 2**)  Immunophenotyping of human adipose-derived stem cells (HADSCs) at passage 4. Data are presented as the mean ± standard error of the mean (SEM). n = 6CD90CD9CD73CD44HLA ABCCD45CD117CD31CD34HLA DP, DQ, DR

Paper: PMC3275119
